Paper: PMC13088355
Gene lists read by software from the paper's tables and supplementary files (Rummagene). Names were converted to human gene symbols, whatever the organism studied; row order is not kept.

Column: nl5c04673_si_001.xlsx-Table_S1-Unnamed_3
Genes (1353): KRT84, PGK1, ATP5PO, HGFAC, RPL32, OAT, MSH6, RBP4, ITIH5, TECR, SPON1, DDAH2, PARK7, NSFL1C, DPYS, QSOX1, LINGO1, GNB1, VCL, GNA13, EIF3D, LRP1, SRC, PPP1CB, NUCLEOLIN, FNBP1L, NPEPPS, PYGL, NRP2, AK1, RAP1A, PFKL, LGALS3BP, ARCN1, PTBP1, NOTCH2, FAT1, MCM6, EPB41L3, GDF11, GLB1, PRRT2, YES1, SDK2, SYT11, DNAJC3, GPC6, RPL5, GNAQ, NOTCH1, APEX1, COL2A1, VAMP2, MEGF8, NIPSNAP1, HSPA9, DKK3, SPARC, GNAZ, STMN2, PIP4K2B, AP2B1, HACD3, NRG2, PSMB4, RPS11, EPB41L1, FHL1, DDOST, GLUL, ATP6V1H, RABGAP1, GATM, COL4A6, COPS8, NPTX1, TPR, F5, FGA, LRP2, PKM, ACAA1, SULF2, GNG2, DDAH1, GDI2, CTSD, ATP6AP2, ITGAV, THY1, SSC5D, EPRS1, EFEMP1, SRSF1, SF3B1, SLC39A10, LDLR, MEGF10, RPL35A, CYB5R3, MYOC, TUBB8, CFH, BANF1, MMRN1, AHCY, PSMD5, DNAJA1, PRDX4, FTL, LMNB2, FCGBP, SDCBP, ADAM10, DPYSL3, PCBP1, NRCAM, IDH2, AOX1, DDX39B, RPL4, NELL2, WARS1, NRXN3, FUT8, APLP2, VANGL2, PPIA, PPP3R1, CD47, BASP1, HMCN1, CFI, CCT5, YWHAG, EFTUD2, C4B, CCT2, C2, PDXK, ATP1A2, MARCKS, SNAP91, ALDOA, HMGB3, TIMP1, MTAP, SUB1, SESTD1, SHTN1, RPL13A, GNG4, RCC2, S100A11, SLC1A3, HNRNPA0, C8A, PDAP1, SCG3, ARPC4, ATIC, CD81, MMP2, HPRT1, FBLN2, RPS13, C1QL1, KPNA2, ATP5F1D, PCNA, SRSF7, SNX6, MRC2, COL1A2, SLC4A8, CCT3, LMNA, PSMC4, PDIA4, ADGRG1, KRT1, MAT2A, TRH, TST, CKAP5, ANOS1, STXBP1, VAT1, COPS3, PANX1, PIP, EDIL3, SCG2, AP1B1, GANAB, ATP2B1, SLC1A4, SERPINF2, SNRPD2, SRI, NAP1L1, GLOD4, PDGFD, PSMB2, PRKCSH, PTMS, RACK1, KRT10, TMED10, HADHB, COL1A1, LRRC59, FAM3C, WFIKKN2, RPS3A, ACAT2, DDX21, APOH, XPR1, SFRP2, CPE, DYNC1H1, PDXP, VPS28, VSNL1, PACSIN2, HNRNPR, RTN4, THSD4, TFRC, OLA1, DPYD, DCX, CTNNA2, VARS1, RPS3, YARS1, PRKAR2A, CAB39, RPS20, DDX1, KIF5B, RPS2, RPS7, SGTA, CALCA, CS, SAA4, EFR3B, CNTFR, EIF3M, IGFBP3, KRT16, COX5A, LGALS3, COL4A2, GSN, ARPC2, ANXA4, HEXB, NPTX2, TALDO1, NAGK, ARPC5, LPL, HNRNPL, NUMA1, CAMKV, LDHA, HINT3, AKAP12, OLFM1, TMSB4X, RPL14, PGD, CNP, RPL22, CNTN1, F2, GDPD2, CYRIB, ANGPTL2, ITGA6, GET3, RAB33A, PSMD2, HINT1, SBF1, TENM2, PLAT, ATP5F1A, ADD2, COL11A1, NDUFS3, FGG, MFAP2, CRIP2, PRPSAP2, UGP2, SFRP1, SFPQ, BGN, MACROH2A1, COL3A1, TARS1, AP2S1, MAPT, CAND1, F10, KRT17, ERC1, DPYSL5, LAMA2, KRT5, HNRNPA3, SEC24C, CD151, RPL7A, PGM1, ETF1, LRPPRC, NAPA, RUFY3, GLO1, CADM3, SDK1, PDCD6IP, DCTN1, ALDH7A1, NPTN, PEF1, STX1B, UQCRC1, C1S, ITIH1, GSTP1, APOB, HBA1, PTN, PSMD7, APOE, DAG1, PTPRF, SNRPD1, RPS18, CSE1L, PDCD6, VCAN, GPC4, KRT14, PRMT1, DARS1, FTH1, HSD17B10, CCT7, EIF6, GALNT16, CPXM2, EIF4A1, GLIPR2, GNAI1, PSMD8, PRDX3, UBR4, ITIH4, CPXM1, CCAR1, H1-5, SSB, REN, NEFM, TSG101, MATR3, RAP1B, ATP1B1, ADH5, EIF5A, BMP1, HP, SKIC8, NLGN3, PSMD14, IPO5, RAB5B, TGFB2, SLC25A6, LAMB2, GOLM1, LRP1B, RTN1, TENM4, NCS1, CAPN2, L1TD1, CALCB, EIF4G1, NDRG3, RRAS2, RO60, QDPR, B4GAT1, CARS1, FKBP4, ILF2, COPB2, SCRN1, HARS1, MT-CO2, RPL17, ENO2, EEF1B2, AKR1A1, RPL21, ENO1, RPL15, PFN2, NPTXR, COPS6, FAH, PLXNB2, OTC, FGF2, ATP5PB, NELL1, SERPINB9, MAP1B, NUDC, TSSK4, ATP2B4, AHCYL2, LYPLA2, ERP44, SERPINC1, C1QTNF4, NCKAP1, S100A9, TXNL1, DLK1, C4A, HTRA1, TSPAN6, SNRNP200, CLCA1, CD276, DCTN5, POLR2H, PSMB7, PSMD1, PSMD3, PGM3, VIM, PSIP1, GRIPAP1, LIN28A, S100A8, UCHL1, RPL23A, GAA, METRNL, PSMB3, SRSF2, PAFAH1B1, ILF3, NAPB, KHDRBS1, CA11, MAPRE1, HSD17B12, DSP, GFAP, OTUB1, GC, IMPDH2, ASL, VAT1L, TSPAN4, SLIT1, WASF1, CD44, EMILIN1, TMEM209, ANXA7, GLG1, TTYH1, SNAP25, RANBP1, HSD17B4, PSMA1, ACP1, PARP1, TFPI2, GAP43, SLIT2, LTF, AEBP1, MAN2A1, RPL31, TKT, PCCB, RPS15A, DSTN, PLXNC1, OLFM3, RPS23, PON1, CHGB, HSPG2, SND1, CD82, COL5A2, OGA, UBQLN2, ACTR1B, SKP1, LAMC1, CORO1C, MPST, RGMB, RPN1, HSPA8, FAT3, PLG, CORO1A, DYNLL2, NECAB2, PTPN11, STIP1, STC2, CACYBP, CALR, DCN, MATN3, WIF1, CYFIP2, GPC2, KPNA4, PCCA, ACSL3, TAGLN3, PROS1, COL6A2, DCTN2, ALDH18A1, STX12, PLBD2, LAMB1, TRAP1, AIFM1, TNR, NEFL, HSPD1, HSPA5, TPBG, DMBT1, RAB7A, PAM, HEXA, COL6A1, HUWE1, SERPINE2, PRDX1, RAC1, BDH2, CCT6A, SRP9, GPC1, RARS1, IGF2, RAB6A, NUTF2, CADPS, PODXL, PRPF19, VDAC2, NID2, TUBB3, CLSTN2, ELOB, IGFBP5, C1R, RPS16, GNB2, FLOT2, IMMT, RPL6, DYNLL1, FLOT1, ETHE1, ACTR1A, FKBP10, ECM2, DDX6, PCSK1N, PSMA2, FH, CPNE1, YWHAZ, HADH, TTR, EIF3A, FBLN1, DECR1, NAPG, ALB, CPSF6, EIF3K, HSPE1, PSMD10, PCSK2, ATP6V1E1, PTK7, FN1, DLGAP4, CNTNAP2, YWHAQ, NDNF, MYL6, SEMA3C, ERFE, RPL12, C1QTNF5, ANP32E, KRT8, AP3D1, IGF2R, KRT2, LTBP4, BSG, PGAM1, GPM6A, C8B, PCMT1, PSMA6, CTNND1, MYCBP2, LTBP3, ANXA6, DCLK1, UQCRH, LYZ, HNRNPU, TCP1, ECHS1, SPTAN1, SBSN, PSMB6, PRDX2, MATN2, SI, SSBP1, NAGLU, HMGA1, RPL35, TPI1, PCYOX1, DLD, VCP, GSR, ADGRL3, SCUBE2, HMGB2, TBC1D10B, MAP4K4, HNRNPM, RPL3, TPT1, CLEC3B, DCD, CAP1, DLST, YWHAH, RCN1, RPIA, GPI, MVB12B, OLFML3, CP, IGF2BP3, CLU, H4C1, SPARCL1, KIF5C, RPS4X, SMS, IGSF8, HS6ST1, PGRMC1, LDHB, CTPS2, FBN1, MSN, CASK, NEGR1, ALDH2, NAP1L4, EFNB3, RPL23, NONO, MYH10, CTR9, SERPINF1, RAB18, RHOB, LRRC47, NACA, RPN2, LOXL3, HDGFL2, CLTC, MFGE8, EIF4A2, MAMDC2, MDH2, ANXA3, KRT18, IGF2BP1, CRB2, SNRPE, NCDN, SCUBE1, GALNT2, USO1, ACSS3, PAICS, CLIC1, GCAT, SLC3A2, HS6ST2, ETFA, VIT, ATP1A1, SPOCK2, AFM, BZW1, MXRA5, PTPRD, WNT3, FAM171A2, CELSR1, VTN, RAB3C, ACO1, SEMA3B, PFAS, ALDOB, HK1, PROM1, PLOD1, PSMA5, FLNA, LAMP2, STMN1, LARS1, PLPPR3, B3GALT6, HSPH1, CUL1, SF3B5, KRT9, USP7, LTBP1, MYH9, MRPL12, XYLT1, CNDP2, HSP90AB1, RTRAF, CD9, HPX, PTMA, RPL27A, PLXNA1, CRYZ, APP, G6PD, PSMC2, MARCKSL1, S100A12, PXDN, RPS17, PLTP, FXYD6, CLIC4, GNAI3, EEF1G, FASN, FREM2, THBS1, TMEFF1, ITM2C, RPL36, DHX9, APLP1, COPB1, YBX1, C1QBP, SEC23A, LANCL2, PDIA6, SLC25A13, PPIB, CHID1, PSMA3, EZR, HNRNPH1, ALDH8A1, PRDX6, RUVBL1, CBLN1, FBN2, ANXA1, METAP2, TRA2B, ALDH1A1, LOXL2, CCT4, TGFBI, IPO7, TMEM132A, RPSA, DTD1, SERBP1, DDB1, TBCB, SSRP1, SPTBN1, GRHPR, EIF5, CLSTN3, GDF15, EEF2, HSP90B1, VDAC1, COTL1, GDI1, ARG1, FSTL1, HNRNPF, PFKM, PCSK5, USP5, CDC42, EMILIN2, PSMA4, IGSF3, ECH1, KTN1, RPS8, TOLLIP, LMNB1, H1-10, BCHE, ACO2, ERH, SLC16A2, GART, PA2G4, SUPT16H, OLFM2, IARS1, ESM1, FGB, LYPLA1, CAPZB, KPNB1, RSPO1, GNG12, PEBP1, LANCL1, GNAO1, PDIA3, SERINC1, CCT8, PGLYRP2, XRCC1, APOA1, YWHAE, NUCB1, YWHAB, CD55, EPCAM, RAN, EIF3L, GPRIN1, SPOCK3, DNAJB11, PLCB1, EEF1A2, PSMD6, PLP1, LFNG, RPS25, VDAC3, P4HB, EEF1D, LAMA5, GNAS, PKLR, SHMT2, FLNC, CALML5, IDI1, STX1A, FDPS, CXADR, PALM, CADM1, EEA1, COPA, RAB5A, RAB5C, RPL24, CILP2, NDRG2, MDH1, COX7A2, SRSF3, XPNPEP1, FLNB, LIPG, CALD1, CAPZA2, SYT1, PLEC, CANX, CNRIP1, RELN, XRCC6, CAPN1, CROCC, CBR1, HYOU1, COX4I1, EIF3E, NUCKS1, KIDINS220, CUL5, PTX3, EIF3H, ATP5PF, ACTN1, PRKDC, ARPC1A, ALDOC, TLN2, ANP32A, DDR1, PAFAH1B3, NPM1, PLOD3, CASP3, GNB4, ARPC3, GMFB, ACAA2, MGAT5, OCIAD1, EIF4A3, SCG5, RALGAPA1, TXN, NSF, AP1G1, GPM6B, VTA1, LRP4, KRAS, AP2A1, ARHGDIA, ANXA5, HSP90AA1, PHB1, NHERF1, DCXR, DYNC1I2, HSPB1, UPB1, SERPING1, SLC1A5, VLDLR, SHBG, RAB6B, PSMD13, ARL3, FGFBP3, XRCC5, KIAA1549, NRXN2, VGF, XDH, HNRNPA2B1, RAB35, PSMC5, ASMTL, RTCB, IDH1, CSNK2B, IGFBPL1, KRT33B, GGH, RPL18A, JUP, TNC, L1CAM, PSMB1, ANGPT1, CLSTN1, HMGCS1, HNRNPC, NTM, VPS26B, ARF5, STAG2, VPS35, CCDC80, ELN, SNRNP70, DPYSL2, RUVBL2, RAB10, ATP1A3, AP2M1, DBN1, PSMA7, DPYSL4, COPS2, CTSV, GRB2, ENPP2, LSAMP, ITM2B, LSS, ACTN4, TRIM32, CYB5B, SRP68, A2M, DIP2B, FARSB, ATP5F1C, RAB14, ATP5PD, CTSB, HACL1, RPL11, RRBP1, VASP, CUL3, PPME1, PPT1, FRAS1, SLC25A3, DEK, TIMP2, ECEL1, MTHFD1, NRXN1, TUBB, MAPK1, CBARP, CKB, GAPDH, TF, PYGB, DNAJC5, C3, TSPAN9, IPO9, RNH1, TTYH3, SYN3, XPO1, VAPA, GAS6, APOA2, RPS5, COL12A1, EIF3F, GJA1, FARP1, PTGES3, PSMC3, SFRP4, SH3GLB2, CHIA, RPL28, NOTCH3, APRT, FSTL5, LAMA1, PDHB, ATP6V1B2, MIF, MTPN, SPOCK1, ALCAM, CDH2, RARRES2, PTGFRN, AASDHPPT, OAF, RAB1A, ITIH2, AP1M1, APMAP, GPX3, PRDX5, ALPL, PHB2, ARVCF, LASP1, MCM3, TENM3, NES, PPA1, RPLP2, SEC13, SLC25A5, SMOC1, ANXA11, CACNA2D1, CPB2, RPL13, CFL1, LMAN2, CD59, TFPI, PPP2R1A, SLC25A11, ACLY, INA, AGT, CRMP1, SFXN1, UGGT1, PSMC1, MYO5A, RDX, COL9A2, COL5A1, HDGFL3, CD200, FBLN5, PSMB5, PPP1R7, MEAK7, RALA, RPL10A, ASNS, MEP1A, NID1, NSG2, ATP6AP1, BDNF, EIF2S1, NAXD, SNRPD3, SH3GL1, PTPRZ1, IGF2BP2, CA14, COMP, RPL8, ITGB1, SLC7A5, PAMR1, ADAMTS20, LLGL1, RPLP1, GNAI2, MACF1, ACADVL, POSTN, CNTN2, SLC12A2, SERPINH1, MDK, MUC13, BRK1, CAT, NEDD4L, HMGA2, ABI2, GPC3, GDF10, CLEC11A, KRT19, HNRNPD, TOP1, EFEMP2, PSAP, FSCN1, IGFBP7, FABP7, RPS12, CAD, PAFAH1B2, SOD1, CLASP2, DBI, CLTA, RAB8A, THSD7A, WNT4, NCAM1, CELSR2, PODXL2, SELENBP1, MYO1B, COL18A1, PTGDS, DYNC1LI1, PRCP, RPS24, DHX15, TLN1, TUFM, SERPINA7, ATXN10, THBS4, CDC42BPB, ARF4, PEA15, IGFBP2, ACADS, AKR7A2, ACTR2, MMP15, CRABP1, UGDH, SNRPF, CST3, SLC2A1, HNRNPK, DCC, AGPAT5, ARL6IP5, PGLS, CHRDL1, APOC1, HLA-A, UBA1, FRZB, MASP1, PGM2L1, B2M, KLKB1, DDT, GFPT1, ACTR3, PSMD12, TSPAN7, QPCT, EIF3B, NEDD8, EXT2, SYNCRIP, FABP5, RPL18, RPL7, NUDT21, PFN1, CACNA2D2, VSTM2L, KLC1, ESD, PLD3, BIN1, COL6A3, RPS6, COL14A1, ATP6V1A, THBS2, CFB, PTPRS, BTBD17, THBS3, HSPA4, LY6H, DDX5, ISYNA1, KATNAL2, OXSR1, PCOLCE, NOLC1, SF3B3, WDR1, CD99L2, AARS1, CKAP4, DCHS1, AGRN, CAPZA1, AFDN, TAGLN2, PSMC6, TSN, SORD, RPS9, SEC22B, UBE2M, ALDH9A1, DDX17, PANK4, CALB1, ACOT7, PRKAR2B, NCAN, COCH, EHD1, FYN, RPS14, H1-0, BLMH, NEO1, NFASC, EWSR1, AKR1B1, ATP6V0A1, SOD3, TTN, RCN2, FAT4, RAP1GDS1, TRIM28, C9, CTNNB1, NSDHL, PALS1, NT5C2, AP2A2, PCSK1, ATP1B3, PSMD11, DRAXIN, TENM1, PHGDH, G3BP1, CTNNA1, TPM3, NARS1, IGSF21, CPS1, NRP1, EXT1, IST1, ATP5F1B, VPS37B, RP2, COPS4, CBX5, PRSS23, ADD1
